Paper: PMC11996105
Gene lists read by software from the paper's tables and supplementary files (Rummagene). Names were converted to human gene symbols, whatever the organism studied; row order is not kept.

Column: APJCP-25-4051.nxml-Table_2-Gene
Genes (6): KRAS, HRAS, BRAF, PTEN, PIK3CA, JAK3

Column: APJCP-25-4051.nxml-Table_3-Gene; APJCP-25-4051-s001.pdf-14-Unnamed_0; APJCP-25-4051-s001.pdf-15-Unnamed_0
Genes (11): JAK3, HRAS, APC, ABL1, BRAF, KRAS, PIK3CA, SRC, CSF1R, PTEN, NRAS
